Paper: PMC10559315 (part 5 of 7)
Source: Rummagene, which extracts columns of genes from supplementary tables. Genes are given as human symbols even where the study used another organism, and not in the table's order.

Column: NIHMS1928283-supplement-3.xls-1241_NF-kB_Activation_2_--DAP-linked_genes
Caption: cluster-resolved DAPs, cis-linked genes, and GO enrichment from DAP-linked gene predictions are provided in **supplemental information**
Genes (598): PLEKHA1 USP25 SPEN GALNT10 ZNF48 SHISAL2A EVI5 TMEM18 SLC2A12 DBP TNS2 MYO9A CXXC1 GPR146 PLPP1 GKAP1 ZNF497 PPP2R3B SETBP1 APLP2 P2RX6 HHEX TMEM150A GJD3 RCN2 CYFIP2 RTN4 PRKX MED13L AFG3L2 ERV3-1 ZNF688 MARCKS RSU1 TXNDC16 IVNS1ABP MTMR6 EPC2 INTS10 C1GALT1 KCTD9 RIPPLY3 REV1 TBCA SPART ADD3 MPC2 CCDC102A WAC G3BP1 DENND11 B3GLCT GABARAP SYNCRIP CFAP418 ATP5F1E ARID1B PHF3 MADCAM1 YPEL1 RBM38 TBCC HAPSTR1 GALC XTBD1 CASZ1 NRIP1 ARHGEF16 ZNF70 TRIM41 KLF6 FADS3 BICD2 RALGPS2 ZNF692 TLE4 CNR1 TAOK3 H3-3A VPS35L STK17A RAP1GDS1 TENT5C ZFP41 WHRN RGS2 CREM CIDEB GPBP1 ERBIN SYCP3 PLK2 SLC25A45 C15orf62 OGFRL1 PTPRS MTCL1 RCAN3 H1-1 VPREB1 DUSP10 PES1 RAB30 AFF4 STK17B HLX PJA2 ACSS1 MAN1A2 CDYL STIM2 NEIL1 CBLB PACS1 U2AF2 SELENOF GPER1 CDK5RAP1 RASGEF1B CD44 MRPS18B PRSS38 PILRA KAT6A THAP5 RNF130 EBAG9 PIK3R5 MAP3K21 JAZF1 COXFA4 NDRG1 KMO CKAP4 ILF3 ENHO RXRA PPP2R1A ZNF335 FXYD2 TLR9 SNAPC2 OGA RASGRP1 UBE2S RAP1B CD55 MTMR9 CHRNA9 JUN PSD2 HCK SNX3 SLC16A4 DAP FLT3LG PLXNA1 AKTIP BACH2 TRAM2 GRK5 MYL9 PPP3CA DERL3 PPM1L LRRC27 PPP1CB ADIRF KMT2E GNAZ PHF10 DEPTOR ARL4A CD99 LIMD2 SLC25A29 HRK TMEM65 TLE1 CREB1 MLST8 MAP3K1 MGME1 HMOX1 TGFB1 ZNF33A VIM HDAC7 KCTD7 NUAK2 CMTM6 SLC25A24 RPS11 ZSCAN18 LHPP GNAS SP4 SLC43A2 KRAS KLF3 CD180 STAB2 ANTXR2 GPC1 FAM20B NSD1 CXCR4 FAAP20 CKLF KLF13 USP3 PLEKHG7 ZNF395 ZBTB42 FOS CC2D1B CCSAP CTCF USP22 TMEM267 PCGF5 OTUD1 MAP2K3 TUBA1A MYADM GSR NDUFV1 ZNF592 GPR183 ALOX5AP TAMALIN POU2F2 SLC35B1 ZNF143 DYRK2 TASOR ZBTB7A SERTAD2 LARGE2 STK40 UBE2R2 NAA30 GAP43 MYO5A ADPGK SLC6A6 MAP4K1 TADA1 MYL11 ELOF1 RPRD2 ACADVL LONRF2 AP3M2 CHPT1 GSDME LRIG1 DUSP1 EMILIN2 TSPAN5 MUTYH SYPL1 STRIP1 BBS12 TUT4 MED25 AREG CDC14B POU2AF1 PPIF STX7 CACFD1 DENND3 LNPEP DHX9 HIVEP1 ZSWIM6 RPS6KA5 LFNG TAF8 FBXO11 SH3BGRL3 LAMA5 TOM1 CGGBP1 CROCC ZC3H12D SIPA1 OSBP E2F5 UBE2Q1 PPM1A ITGA4 SPAG6 TRIB2 SIAH2 VPS13A BANP TAT ATM ZNF217 RGS19 SATB1 BHLHE41 CHD2 GLRX3 FAM187B CERS4 AGO2 ZNRF2 CHST15 PDP1 GUK1 BRI3 RASGRP2 RNF2 APOLD1 NFATC3 ZNF25 NTNG2 COMMD8 BZW1 CARNMT1 C1orf174 ZNF621 MTMR4 ZMYND8 PRSS2 HNRNPH3 DTNB SUPT3H AFF1 PHLPP1 MEPCE AK7 CAMSAP1 MMRN1 IRS2 FOXO3 AASDHPPT NOC4L GRB7 FYTTD1 PRDM8 PLEKHM1 MAP9 HBP1 VMAC APH1B QSOX2 CD79A HES1 LRRFIP1 MAP4K4 SP3 PITPNA SLC2A1 DCAF11 CLCN4 SF3B5 SHARPIN LSM4 TMED4 NQO2 GSDMA BCL2L11 DOLPP1 TANC2 MTSS1 MICAL3 LBH DPY19L1 MOG MEF2D TWSG1 ZNF471 RHOQ KLF9 HECTD2 RALGPS1 ARFGAP2 ZCCHC24 DGKD TRAPPC8 TPGS1 COQ8A VRK2 R3HDM4 SKIL AKNA EOLA1 UNKL HTT FOXN2 UCKL1 MIDN CCAR2 HMGB2 EP300 ZBTB12 ANKRD12 IQSEC1 CNOT8 PWWP2B ETS1 RIPOR1 UNK CHD9 RAB14 PTMA TOB1 PDE4D CD74 BORCS8 CASP8 ADAMDEC1 TIPARP MZF1 TBL1XR1 JADE2 ARMC2 RAB11FIP4 DGCR6L RBM15 GSG1 ZBTB18 UCP2 CALM1 DAD1 IFT57 HNRNPH1 WWOX CREB3 BTBD9 ARRDC4 SNTA1 BPGM TAB2 ZNF296 MPP7 RPS6KA1 LPP METAP1 FBXO15 CCDC69 NADK2 FANK1 NEDD4L CEP126 CNOT3 STRIP2 PRKAA1 EIF4ENIF1 CLPTM1L MBD5 INTS6 PLEC ZNF775 TGIF1 MTHFS FIGNL2 ARID2 NR2F6 USO1 ZBTB14 ARL2 CDK19 SEC14L1 CMIP MAPRE2 TNFRSF10A KCNK12 COQ10A SLC35D1 CSTF1 PELI2 AUTS2 HDAC4 CD82 GNB5 PPP1R18 FOXK1 CAND1 SIRT1 FUZ TRPV4 COX20 TLE3 LMLN TIGD2 EPB41 LYL1 H3-3B PLSCR2 SLC4A7 BEND5 BCLAF1 USP12 YPEL5 CCDC85C KLHL32 ZBTB24 SBF1 KLF2 LLGL2 FCRL1 TRIM38 ESYT2 NDFIP1 KDM6B HTRA4 AEBP2 INSIG1 STT3B RANBP6 ATP2B1 PRR12 CACUL1 CD47 SLC39A13 PKDCC LSM14A CEP120 KLHL21 EHD3 ARV1 NR3C2 EML5 PINK1 PEAK1 NTMT1 ZNF787 KIAA0319 MCM5 PDCD5 MYORG MCMBP CPQ ADRB2 TLK2 GRAMD4 SPINT2 DYRK1B TULP3 KCNC4 ROCK1 SUPT4H1 MIA3 BRSK2 TSPAN14 HNRNPL CALM2 TENT4A TNPO1 RFX1 NGRN SLC30A4 LIPA PCNX4 QKI GZF1 LRRC8D SLC48A1 STRBP ICE1 HENMT1 ACTB RNF6 ABHD5 SNX16 UXS1 SH2B2 FBXO42 DTNBP1 SELENOO INPP5F PRM1 MEF2A TMEM156 TMEM106B HMGN4 RMDN2 PURA ATXN7L1 PRKCE BHLHE40 SPIDR SWT1 PLCD1 TP53I13 HNRNPUL1 KLF12 SAYSD1 MAN1C1 RAB1A NFIA ATOSB ZNF652

Column: NIHMS1928283-supplement-3.xls-1241_Pre-PB_5-DAP-linked_genes
Caption: cluster-resolved DAPs, cis-linked genes, and GO enrichment from DAP-linked gene predictions are provided in **supplemental information**
Genes (19): CLINT1 GDAP2 RPIA SPDEF ICA1 WDR81 TENT5C TLCD2 C1orf174 TTI2 PRDM10 HSPH1 TXNDC5 MEDAG RPA3 PCMTD2 RNF122 FUS ILRUN

Column: NIHMS1928283-supplement-3.xls-1241_Pre-PB_5_--DAP-linked_genes
Caption: cluster-resolved DAPs, cis-linked genes, and GO enrichment from DAP-linked gene predictions are provided in **supplemental information**
Genes (975): CPQ PLEKHA1 RSRP1 FCHSD2 P2RY8 PALM2AKAP2 PKM ZNF165 CDV3 B3GNT5 ZNF787 HHAT MAP3K3 IER5 ARL4C ADK TEX44 ZNF347 HDAC7 ZNF471 BHLHE41 CEMIP2 EMILIN2 S100A11 KLF13 TMEM130 TNRC6C ABTB2 ERC1 ATXN7L3 ADAMDEC1 SSH2 EPHB6 APLF ZNF621 ZNF837 CHD2 CHGB SPSB2 ZSWIM6 SIPA1L1 HAPSTR1 PTTG1 SLC14A1 TLR9 GRAMD4 ICAM2 CREB1 ZNF143 AUTS2 CIRBP RBMS1 MAP2K2 SLC75A1 ADGRE5 NOC4L ZFP36L2 PILRA STAB2 PIK3CD CYBA AFAP1L2 MLST8 ANK1 SFR1 CNOT4 ZNF382 FAM90A26 PAXX KCNJ18 PROS1 NEMP1 WDR17 TPST1 ECE1 UST ZNF217 TUBA1A ZNF850 CASP8 PKIG FREY1 NFIA ST14 RHOQ F13A1 SUCO MPC2 PPFIBP2 MAP2K3 NFKB2 ITPKB LRRC37A3 PLEC HERC4 RPS16 IKBKB PPP2CA SF3B6 PLEKHG1 RAB36 SDR39U1 MBOAT2 ARID1B ANXA6 ANGEL1 SH3BP1 TPGS1 KCNRG STK17B LYRM7 CCND2 BCL2L11 MGLL SIGLEC10 EMP3 R3HDM4 ZFP3 ZNF213 TBX6 PDGFA SLC3A2 CCNG2 DNMT3A CDK19 ATP6V1G3 BAZ1A GCNT1 IL6ST DENND3 PXDC1 ST3GAL5 PLCL2 RNASEH2B SIRPA SCML4 MAP3K2 CBX5 PRSS2 SH3PXD2A MICAL3 RNF5 EXOC3 TRAPPC9 VIM SULF2 ICAM1 SLC20A1 TNNI2 PSAP RFX5 NUP88 DIPK1B ZNF3 ANTXR2 TGIF1 PPP1R15A AK4 ACADVL CXCR5 SLC38A2 PTGES2 RAP1GAP2 MYO1E ROCK1 RUNX3 C16orf54 PTMA CARS2 IL40 LRRK2 LYL1 TAMALIN ALDH5A1 GNB2 HS3ST3B1 ISYNA1 FAM76B AFG3L2 NAA16 PISD TNFRSF13B ZC3H12D TRPV4 UTP3 APBB1 AKIRIN2 CDK17 ARL4A NEDD4L SERPINE2 SEPHS2 TOP3B JUNB MED13L SCAF11 KLF2 SLC39A10 PRXL2C FAM111B TNFRSF10A CTSZ UBE2Z ZFP36 ZNF722 PTK2B PMPCB ADD3 POMC CETP ZNF80 MRPS18B SYCP3 SLC45A4 SPINT2 HNRNPA2B1 CREM PITPNA DNAJB12 CEP95 MAPK1 INPP5A CNOT1 UNK LHPP EIF5A PHF10 TANC2 TMEM156 REL LBR EP300 CTSE ZNF335 HHEX CBX3 YWHAZ PCIF1 WDFY4 PLAAT2 AP1S3 BRSK2 CTCF HES1 ID2 ARHGAP24 STRIP2 ADAM8 CMIP TIGIT EIF1 ADD1 USP22 INTS6 RASGEF1B WDFY2 ZNF320 RAPGEF1 ADAMTS7 HPDL C15orf62 GNGT2 ATOSB USP32 LENG1 RASSF2 CHPT1 CIMAP3 MXI1 CNR1 IDI1 SLC2A3 SYT5 SERTAD2 SEC14L1 NEB LARGE2 MEFV PSD2 UBE2R2 LIMD2 MALT1 CDK5R1 H3-3A TP53I11 EIF5 IRF2BP2 ZNF33A RFTN1 HRAS CYB5A B3GNT3 ABHD5 GCM1 MBD1 ELL ENHO HLA-DQA1 DRC8 ZFP36L1 MOB1A VAMP3 HSP90AB1 LBH TOPAZ1 CFAP418 SELPLG USP20 SWAP70 LRRC32 DEK TMPRSS6 CXCR4 CD7 INSIG1 HPS1 EEA1 SCYL1 CRYGS EEPD1 MARF1 FOXO3 TMBIM1 SYNCRIP PRR12 ZNF608 TPCN2 GSG1 CLVS1 BLK DUSP2 MOB3A DTNBP1 TSPOAP1 CTPS1 KDM2B RCOR1 WASF2 DAD1 EGLN2 ZNF706 CKAP4 DYRK1A SSBP2 SQLE SHARPIN IFI6 DUSP22 CNOT11 HMGN1 FKBP5 LARGE1 PLK3 RAB11FIP4 ABI1 LYN SF1 PPP1R9B INHBA MELK EPB41 MPG OXSR1 RBM15 INPP5D PPP2R2A TBC1D2B KANSL1 ACVR1B CCR6 NR4A3 HLA-DOA LITAFD CCAR1 CLPTM1L ETS1 ZNF665 RNF138 PNOC EML2 ZBTB17 SKIL IL21R GOLGA2 CYB561A3 RFFL ZNF525 GPR132 ZNF750 SELENOO ARL4D NFKBID NR1D1 STAT6 SPAG6 SGIP1 ZNF287 CDC42BPG H4C1 ELOF1 KIF2C CD83 KMO TMEM242 DHX35 ANKRD44 GRN COPG1 RAB29 AMER3 TOMM20 SH2B3 METTL21A CCR7 ZNF428 RBM38 ATF7IP CLEC16A BMP2K OLFML1 CXXC5 RTN4 LY9 RUVBL2 MTX1 THAP5 RNF2 BACH2 MANBA POLD4 ANKRD46 POU2F2 PCGF1 NRROS CD37 NUB1 TRIM2 MAST4 STIM1 TAT CRLF2 ZCWPW1 CNN3 CD164 MON2 RAB30 SYNJ2 SUN5 PCNX4 FAM187B MCM5 RNF223 ADRA1B DDIT4 RHOG TEX35 SNRPD2 KLK4 ELOVL5 COQ8A PTK2 APOBEC3H PIK3C2B GRK5 SLC16A4 AKAP13 MSMP RNF20 TRAF4 KMT2E ARPC1B RSU1 UBE2S TLR10 PELI2 GRB7 PIK3R1 TNFAIP3 PLEKHG7 PBX4 ARHGAP25 LYST LRRFIP1 CDK5RAP1 FXYD2 FOSB SH2D3C SYS1 IGF1R JUND AP3M2 DUSP8 KCNN1 ADRB2 RPLP1 TMEM229B RNPEPL1 RFX1 FYN NRXN2 USP3 MS4A1 CRPPA ZNRF3 CEP112 ST6GAL1 SHPRH BCOR FLNA GAP43 MAP1A ZSCAN18 RTP5 KAT6A RAC2 TBCA NGRN TRIB2 IQSEC1 DCAF11 ZBTB25 OR1D5 AREG ZFAT PGLS MADD SMARCB1 MICAL1 PTGER4 FXR1 NT5DC4 FADS3 TBCC ST3GAL1 ARRDC2 FARS2 LRRC8D PFKFB3 ZNF70 ING5 PCBP1 CEP126 SHF TOM1 TRIM28 ERBIN TANK ANGPTL6 MKNK2 HMGA1 LIAS LCP2 CD74 BTG1 CPLANE2 TTC23L AHR HMOX1 GPBP1 FURIN CAMK2D TNFRSF18 CASZ1 SHISA8 FUZ BCAR3 NINJ1 TP53BP2 CCDC88B XPOT NEK6 ILF3 EFCC1 CD5 KLF12 HNRNPUL2 WNT10A SESN1 KAT6B CSK HLA-DMA SEC11C STK10 IRS2 DDX20 IL4I1 GRHPR FOXO1 QPCT STN1 IER2 QSOX2 RPRD2 WSB1 ARRDC3 DAP IFNGR2 SNX2 TUT4 POLR1H FCSK LMNA WHRN GABARAP BIRC2 TRAF1 HIVEP1 UBE2L5 PHF19 KDM2A ADSS2 ARL6IP5 XRCC1 SARS2 PRNP SOCS3 BACH1 NUAK2 SMARCE1 NTN1 UPP1 KLC2 NCR2 FAM167A BORCS8 CROCC U2AF2 INF2 BRF2 APOLD1 TRPM7 CHD1 BCL2L1 GPR82 IFT27 SH2D6 ARAP2 DENND4A NTMT1 MTMR4 IFI30 MIDEAS ABHD16A UACA DLG4 ADORA3 PROC CD55 MOB2 ZBTB18 BEND5 DNPH1 NR3C2 MEPCE EBI3 ACKR3 MAPK1IP1L CSTF1 NAPA RELT MZF1 ELF2 CD72 AMZ1 STT3B MTIF3 FDX1 CTNNB1 CGNL1 GSDME TTLL10 NINJ2 TMEM205 NEK8 COMMD10 PCOLCE TAPBP AGO2 TARBP1 DBP HSPA8 TMBIM6 NFKBIE KRTCAP2 CSRNP1 HDAC4 RIPOR2 FEZ1 LONRF2 SLC25A45 ZNF365 TTLL9 MIDN FGF9 BIRC3 PLK2 ADORA2A CCDC40 KLF6 STX7 GPBAR1 UGT8 KDM6B PPCS RCAN3 MYADM SSB PIM3 SHISAL2A NAB2 CD24 PPP2R1A PDP2 FUBP1 NEURL4 ACP5 PARP15 XYLT1 RIPOR1 IFIH1 RAET1L ZNF354C LSM4 LMLN WDR74 RGS19 SRGAP2C FAM53A PPP1R18 TLCD3A RRP7A USO1 ZBTB14 MKLN1 DUSP1 RALGPS2 LHFPL2 HENMT1 REV1 ZNF331 ADO OGFRL1 SLC9A8 HLA-B CHST10 JADE2 MUC1 STK40 TMEM253 SCIMP CLCF1 ARHGAP20 SRF PCM1 TAF8 COQ2 TSC22D1 ZNF582 GNG2 CD99 HNRNPC ADIRF CITED2 TLCD2 RAB22A NSD1 UCKL1 RAD52 ZBTB10 APOBR GPR68 TLE3 ADCY7 PHLPP1 MBP DOT1L SATB1 TRIM38 IREB2 ACTB SKI KMT2A C2orf42 ZNF395 SLC25A24 RHBDD1 CLEC2D SDC3 LPAR5 CRELD2 FAM53B CDKN1A LGMN BHLHE40 GDI2 SARDH FMNL1 HLA-DRB1 ZBTB5 P2RX5 LPA UCP2 CYGB NECTIN1 HCST CD79A DENND11 ATP5ME TNIP1 ACTG1 FASLG GNG7 CHST15 KLHL27 NFATC3 ARMC2 TMEM59 CDC42EP3 DNASE1L3 VOPP1 TSC22D2 TRIM8 ARHGEF3 THAP9 CABYR ZC3H12A WAC PARP2 SNX11 RABEP2 BTG2 MEMO1 MEX3A RARA NFKBIA VAV1 NEIL1 ELL3 LPP ZMIZ2 THNSL1 IRF2BPL PTPN7 KLF3 CD44 CLMN HIVEP3 TFEB PARVB PMFBP1 MAP4K1 ABR DOCK8 MYO1C AKNA MSH6 XPO1 SH3BGRL3 RASGRP2 SIPA1 TMEM167B EIF3J DTX1 CYP11A1 SPIDR TM2D3 NAGK RIMKLB AZIN1 HECTD2 GPR183 QTMAN CD58 TEX264 TACC1 VPS13A LPCAT1 USP1 TPM4 NDUFV1 FANK1 WNT7A SLC43A2 RND2 GGPS1 PINK1 SARAF NR4A2 TET3 RUNX1 SLC43A3 PRDM8 SMAD6 HSP90B1 SASH1 TNIP2 MPP7 P2RX6 SLC2A1 ZNF775 PRKCE KDM7A EZR CD80 SBF1 MAPRE2 COX20 HSPA1B AKT1S1 KIAA0319 ASGR2 CNPY4 HMOX2 WEE1 ZFP28 EPHB3 MTHFS MYL11 EMID1 ARRDC4 NBPF1 POU2AF1 PAGR1 G3BP1 HNRNPL CD244 FLT3LG NQO2 DYNLT4 AMPD3 PABPN1 COQ10A PPIF FBXW7 NFAT5 TPCN1 PTPRS PHLDA1 TRAF3 PEX16 XTBD1 HSPA5 ITGA4 PRM1 CRYZL1 MKI67 TMC8 AMZ2 GCNT2 SUPT4H1 BICDL1 ORM2 SCO2 E2F5 CHFR LFNG CD82 WDPCP ERLIN2 EZH1 MAP3K8 SLC6A6 EML4 EOLA1 PPM1B LRRC25 TRMT61A KDM3A HLA-F SLC2A12 PTPA LASP1NB LIPA LPXN RAP1A

Column: NIHMS1928283-supplement-3.xls-1242_Naive_8-DAP-linked_genes
Caption: cluster-resolved DAPs, cis-linked genes, and GO enrichment from DAP-linked gene predictions are provided in **supplemental information**
Genes (445): ADGRB2 ROR1 DPH5 UTRN POU2AF3 LARGE1 FRMD8 ARRDC2 CAMKK1 HERPUD1 PLEC RARA CCN4 ZNF521 HOXB2 SMNDC1 CNR2 C5orf15 MAMLD1 TCF4 ZNF722 ADD1 BICD1 MOB3A BTLA GFOD1 ZC3H12D BEND5 PXK SGIP1 PSD3 MAML2 GLUL LHPP FOXN3 IL6 CXCR4 CD79B ZDHHC14 LBH ST6GAL1 HIP1R ZNF251 SMIM2 P2RY14 LRRC32 GRID2IP FURIN BACH2 SMARCE1 POU2F2 TBC1D8 RBM38 GAS7 MYZAP CCN2 ARHGAP24 PITPNA DACT1 PGAM2 ITIH1 SLC37A1 ATG101 CEP68 ADAMTS7 CYB561A3 ADAMDEC1 SKAP1 PTPRS KCNJ1 IQSEC1 PRDM4 ZNF775 ETS1 LONRF2 RUBCN KCNJ10 APOBEC3G LYN CDNF SYNE3 INPP5D TTC28 TMEM121 EIF1 BANP RIPOR1 ECE1 MOXD1 GRK3 ABLIM2 CYP2W1 GRB7 CMIP PLPPR5 NUAK2 PECAM1 ENPP6 SPMIP7 TAGAP ZFP36L1 SLC16A4 RAI14 NNMT WHAMM MEF2C RPLP1 DDIT4L FGGY ZNF608 SEMA4D MPEG1 ACYP2 CAPN14 RHOF TAF8 MAML3 JUN OXNAD1 ATP2A3 ADM CNN3 LPP RAPGEF6 ARHGAP32 USP6 AVP PSAP NCK2 CYTL1 APLN ASGR2 KCNJ2 B4GALT1 TOPAZ1 TTC8 GDI2 RAB3C RAD23B RHBDD1 GAB1 C1orf159 MPRIP CBLB PTPN13 HTR3A KIAA0040 YBX3 NINJ2 CTDSPL MS4A12 DAB2 MBOAT2 USP24 SYN3 PSMC4 SREBF1 SH3BP5 KAT6B MAP3K1 ZFP28 PMEPA1 GPR146 TLR1 GSDME LYL1 ZSCAN30 NTMT1 KLF2 MTIF3 PTPN1 MYO1B GFPT2 OR4E2 LHFPL2 NPIPB3 CYTIP SPTBN1 PIP5K1B C15orf62 GNAI2 DUSP22 TRAPPC12 KLF6 NEIL1 CXCR5 SLC30A3 AGO2 PTMA MCPH1 LSG1 FADS3 PLD5 TNFRSF18 CLPTM1L EPS15L1 HES1 ZBTB16 HTRA4 CRELD2 CTCF ERMARD IFT27 CHAF1B IKZF2 FOXP4 RNF216 LCN6 FREY1 CCDC154 ZNF667 MVB12B IRS2 COL19A1 CPT1A TK2 TCTN1 NCR2 ASCC1 DPEP3 RPIA KLF4 RAPGEF1 SPP2 SIK3 GZMB WHRN CNFN DAP MYC FOXP1 CECR2 DHTKD1 PWP2 TNS3 KISS1R ARRDC4 NID1 BICD2 SLC35B1 SH3TC1 AFF3 SMAD3 SLC30A4 GRHPR ZNF471 PLXND1 KCNH8 BTG1 PRKCQ ESR2 PARP14 ZNF704 POU2AF1 BLK GCSAM ST6GALNAC2 PIK3C2B ANK3 CORO6 ALG2 IL40 SHMT2 CD37 LMLN MGAT5B PLEK ZNF736 ZMIZ2 TCL1B FGD2 SH3BP4 DNAH1 FIGNL2 COBLL1 GGA2 KLHL14 HLA-DMB XYLT1 GALNT14 MTSS1 EIF2AK3 DEPDC1B TPCN1 STK35 PTGIR ETV4 SLAMF6 NUP210 KLF7 IGFBP4 SPMIP8 IL23A VAV3 ZCCHC7 FMNL1 EBF1 NEB TCL1A ARAP3 INPP5A BACH1 CYTH1 CLEC17A BTG2 KLF3 CD82 SEC14L1 TP53I11 MCF2L NIPAL4 CD44 STARD5 PHLDB2 RPL27A MBNL1 RCSD1 CNR1 BPTF B3GNT3 HMOX1 BCL2L11 KRTAP16-1 SLC25A24 THRB ACOXL MID1IP1 AGPAT5 FAM53B EMP3 NCOA3 ITPKB HPS3 CORO2B SPTBN5 L3MBTL4 USP3 MAP2K6 MGST2 IGLL5 RFTN1 ZFP36L2 IGSF9 MLXIP ID3 XTBD1 BCOR WDR19 GLYATL1B CEACAM21 STT3B MKI67 IL17REL FAM187B PCDH9 ZNF135 IL24 PCGF5 CD83 RAPGEF5 RNASEH2B FAM76B ODC1 HCK SPATA31D1 DCLK2 EMILIN2 NSUN7 CTNNB1 SPRY1 PRDM8 HHEX CADM4 GH1 BCL2 CREG2 ST6GALNAC3 GUCY1B1 LFNG YPEL2 PTOV1 SORD TENT5B ZDHHC23 RIN3 LPIN1 DUSP6 CRB2 ZMYND8 QTRT2 ATF7IP2 SEMA4B RXRA MAD1L1 MYADM SNX11 FOXO1 TBC1D10C PTPRJ MMP11 BCL7A SDK1 F13A1 ZNF750 SLA CHMP7 BRI3 PPCDC SLC2A1 SH3BGRL3 ZC3H12A IRX5 ACTG1 TLE3 HS3ST1 HIRA SGK1 LARGE2 KIF20B FOS EIF4E3 PDK4 CSNK1G3 SATB1 RHOQ CBFA2T3 EHD3 ANKRD50 OSBPL8 ARHGEF16 IL21R ZNF831 SDK2 ZNF606 EZR UBE2R2 GALNT2 SACS ACSM1 HS3ST3B1 HDAC7 FXYD2 CCR7 FCRL1 DGKD

Column: NIHMS1928283-supplement-3.xls-1242_Naive_8_--DAP-linked_genes
Caption: cluster-resolved DAPs, cis-linked genes, and GO enrichment from DAP-linked gene predictions are provided in **supplemental information**
Genes (283): SYTL3 AKAP13 RNF216 ENO4 CARS1 KCNN3 SLC35G1 KLF14 EHF RALGDS RHEB KSR1 VARS1 ACOT7 CDC42BPG ODF1 H2BC26 HSPBP1 ALOXE3 MEIS3 SARAF TSPAN14 TYMS ATP1A1 COXFA4L2 MACC1 EXOC3 TMEM37 TP73 LY86 NEO1 GTSF1L TENT4A CDYL2 KLHL29 PKD1L1 SORL1 KLK4 LITAFD GMPR FOXP1 ZNF250 GIPR TNFSF9 TM9SF2 TMEM65 LGSN ZPBP2 TEX9 CELSR3 HIC1 PTP4A3 LRRC20 CHI3L2 ATP13A1 IGSF9B GRAMD4 ZYG11A SLC22A31 APLP1 ZC3H12C TNFRSF11B BCAS1 PKM COL4A4 SEMA4D FARS2 STK26 RXRA CRNN H2BC14 DCAF12 ECHDC3 BBC3 NEURL1 LMTK3 CLIC5 TMEM181 PDGFA CDH1 CD70 RAI1 CCR9 GPR20 GPR157 RIPK2 SSBP4 BFSP2 EGFR MGLL CCDC97 FJX1 ALLC ARMC9 OR13H1 ARL14EP ATXN1 POLR2E POPDC2 NTSR1 CUBN NINJ2 CFD DUSP2 SOX4 CCDC88B PCDH8 ABCC4 VCPKMT TMEM154 MTSS2 LDLRAD2 AK4 UST RNF34 UBE2G1 SMG9 IRF1 ENOSF1 YKT6 CTBP2 ADAMTS17 ACVR1B ITGAL ADO ZC3H7A C21orf91 ATP8B1 SIAH1 ZFYVE28 GPR137B RELB DLX2 KIF21A DMXL2 PCMTD2 SH3RF1 MEAK7 NR2C2 GPR148 MSN ITPK1 LSS PDCD1LG2 KLF12 MUC17 KLLN GPR68 SCARB1 RAB31 KCTD1 CD300A CFAP263 SLC19A1 AIM2 CAPN10 HIVEP1 TFDP1 TRPV3 VPS26C COTL1 NFATC2 NCOR2 DNAAF10 CHIC1 RYR1 KLK15 NBPF20 PILRA MSRB2 ZZEF1 RBPMS2 RAB35 KCNK7 ID2 SLC37A2 PLCG2 NR4A3 NBDY GALNT18 IL2RB QPCTL SLC7A11 RAN CELF5 NCKAP1 RIN1 NFIB MAP4K1 PLCG1 TRERF1 RORA GPR174 UBE2E1 EFHD2 RPA3 TFAP2A TRADD AQP3 EEIG1 LANCL2 DOK3 SGCD SCNN1G ASMT SLFNL1 ST3GAL4 PTTG2 IGSF6 EPCAM MS4A14 PCBP1 EFHC1 CCR7 MINDY4 EML2 ANK2 TLE3 TMEM198 PLAUR CD44 ZFAT CPEB3 RNLS PTGIS ANKRD9 MTA2 PLEKHA3 SEC14L5 PRR5 H3C12 C10orf105 CD300LB RUNX3 KIF2C CHMP6 PDCD1 RNASEH2B RGS3 FOCAD PMF1-BGLAP NFE2L3 TERT PAX3 INPP5D LDLR POU5F1B INPP4A S1PR1 BOD1L1 DHCR24 FLOT2 SLC35F5 RBM47 GDF7 KCNRG NEK6 SIK1 SAP30L ENTPD1 KLHL6 CLIP4 TMEM63B TNFRSF10A SPON2 OTP GTF3C6 NBAS CORO7 TET2 PNMA2 FA2H ZBTB17 IL10 KLK1 RIC8B MYO9B PDCD4 CDON PEX13 RPS6KL1 RRAGC KLF6

Column: NIHMS1928283-supplement-3.xls-1242_Memory_3-DAP-linked_genes
Caption: cluster-resolved DAPs, cis-linked genes, and GO enrichment from DAP-linked gene predictions are provided in **supplemental information**
Genes (401): ETS1 SPATA3 CDCA4 GDF7 ARHGEF37 TRAK1 CDYL2 MYC FRY ARL14 ALG2 GH1 IRF4 AKAP13 CREB3 TGFBR2 ODC1 COX10 FRMD8 SLC23A2 GPR157 ADAM19 NAV2 SNX9 ERFL GJA3 SLC2A1 EEA1 PRDX6 MTSS1 SLC9A1 KLF6 GPR31 CXCR5 ARHGAP24 MYO9B RHOBTB1 ITGAM LARGE2 ENO4 TMEM65 ZBTB32 AGO1 COX20 STRIP2 JADE2 USP3 DAD1 CAPG RELB LIAS CD5 USP24 BHLHE40 SOX7 TP53I11 SEC14L1 CBLB CD80 SYT17 KCP CELF2 DUSP22 ALCAM TPCN2 ITGAX NGLY1 BACH2 COL4A4 SMARCE1 VWA3B TOPAZ1 PTK2B GPR68 PTGES2 MAFA SLC25A13 RAB30 SEC61B ATF7IP ZBTB20 PFKFB3 SOX30 AIM2 TSPAN14 TOR4A IL7 ROR1 MAPK8IP3 SLC22A15 TNFRSF13B ADPRHL1 MCHR1 TNFSF9 SARDH PBX4 HMOX1 SAMSN1 MGLL IL17REL SEL1L3 WIPF1 GMPR KCNRG SLC35E4 AKAP1 AMER3 WNT7B FOXO1 PRKAG2 TENM4 DNASE1L3 G0S2 XXYLT1 INPP5D LRRK1 RNF126 PLXNA1 SYTL3 ST6GAL1 BMP8A TRMT61A BATF CYRIA CD58 SPIB APOBEC3H SGCD TMEM273 TRAF2 PPIF RHOQ TIGIT NFATC2 LMLN LPCAT1 SEC61A2 ITIH1 PRSS16 RFC3 ESPNL RAB11A SMNDC1 TIGD2 TXLNB CHST15 DENND11 FBLN2 LRIG1 SHMT2 TNR DUSP4 MARCKS SH3TC1 PLA1A PPCDC LITAFD PRDM2 PRR3 RGS7 EBI3 CXXC5 UCK2 CYTH1 MOB2 BHLHE41 TMEM132A GNAI2 BICD2 PXDC1 RAB44 CTSH PDLIM3 PLEKHM2 A4GALT MAP6 EDN2 PLEKHA3 EGFL7 TTLL10 NEK6 MYH9 MBP ABR COL9A2 EML4 PPP1R9B CETP KDM2B TBC1D9B SNED1 MPC1 CD247 ADAM28 STAB2 LMCD1 SERPINB1 PIP5K1B RALGDS KLF2 GNAO1 CDC42EP3 FGFRL1 SRP14 SNX11 CCDC68 NEDD9 PCDH8 HAPSTR1 BID TMEM235 TBC1D2B RIPK2 ATP6V0D1 MMRN1 FXYD2 SSPN UBASH3A UBE2Z NUAK2 BICDL1 BBOX1 FGGY TFEB VASP MOB3A ILF3 CLIP2 AMIGO2 LILRA4 PACS2 GRAMD1C GDPD5 CAPN2 FAM167A ZNF236 GPR132 DRC8 ALPL CCR6 BCL2L11 GZMB JUND PTPN1 IFI30 CD99 ANKRD46 TLE3 SRR CLEC16A DUSP8 ATP2B1 CD44 RAI1 BASP1 MAF KCNN4 PADI1 PCBP1 ADAMDEC1 SP110 OMA1 NLRC5 POU2F2 RARA SNAI1 DOK7 OSBPL3 NPBWR2 PASK VASN TGM2 GTF2I FAM53B PEX13 ITPKB LGALSL ADGRE5 ZDHHC19 PADI2 MAP3K1 MEF2A ZNF608 BCL6 IL24 GATA5 CHST10 PLEKHJ1 TMEM184B LYL1 GNG7 CSF2RB QSOX2 QPCT CTIF GOLGA3 CNR1 TRPV3 SOX5 NCS1 ST14 HIVEP1 LRFN3 RHOF INPP5F CCDC167 HOXA4 NINJ2 ECE1 SLC37A2 CCDC57 RYK ETV4 LRFN5 SOCS1 H3-5 STH SIPA1L3 RASGEF1B SEMA4C SREBF1 CBFA2T3 DLG2 TNFAIP3 XYLT1 CALHM1 CCR7 SASH1 CARS1 SLC1A4 MCM3 LSP1 EPS15L1 TOMM20 CCL22 OLFML1 TMEM121 TRIM7 DNAH1 UGCG ADO RNASEH2B EFHC1 AMY1C PRRT1B DGKG SIK1 CD82 PARVG THEM4 ZFPM1 AMZ1 CENPM NCK2 ABTB2 RIN3 SYNGR1 TRAF1 RASSF8 PREX1 KLK4 SPHK1 RIPOR2 BLNK ZBTB17 NEXMIF EGR3 MTX2 ZDHHC14 FNBP1 ACO2 ACTB PHLDA1 HERPUD2 SETBP1 IL21R RABGGTA COX4I1 PARP14 GRK5 FLYWCH2 GGA2 P2RY8 ZNF175 ZNF532 HDAC7 CNP YWHAZ NFKB1 ZDHHC18 MTERF4 ARHGEF3 SACK1D PAX5 PLD4 CXCL13 SLC45A3 FLNA DUSP10 EHD3 LMO1

Column: NIHMS1928283-supplement-3.xls-1242_Memory_3_--DAP-linked_genes
Caption: cluster-resolved DAPs, cis-linked genes, and GO enrichment from DAP-linked gene predictions are provided in **supplemental information**
Genes (68): TRIB2 INSR VARS1 KLHL6 NECTIN2 RPA3 FOCAD TIAM1 TERT YBX3 MGAT5B OXR1 IRX5 LMTK3 IGSF6 FADS2 RNASEH2B CCL3L3 FTH1 SEC14L5 ANKRD30A CD300LB RGS3 CD38 AK4 EVI5L ID2 CHI3L2 ANKRD50 DACT1 SPAG16 CCR9 TCL1A MKI67 ZNF606 ETS2 CFD LDLR MAP2K6 ZNF667 ODF1 MAML3 CTBP2 TMEM106A MTSS2 ARHGAP26 MGST2 CCR7 ZNF471 OSBPL1A TUBB3 CPNE8 POU5F1B MYO10 FADS1 MAF CELF5 JAG1 GUCY1B1 PTPN13 BRF1 SLCO4C1 ZNF823 S1PR1 HS3ST3B1 EXOC3 CLEC11A DBNDD1

Column: NIHMS1928283-supplement-3.xls-1242_Innate_Arrest_4-DAP-linked_genes
Caption: cluster-resolved DAPs, cis-linked genes, and GO enrichment from DAP-linked gene predictions are provided in **supplemental information**
Genes (88): CAPN14 SLC25A24 LFNG PFKFB3 CIITA BHLHE40 IL17C LHPP SGIP1 LBH EPS15L1 CHRNA9 PLEC HS3ST1 LAPTM5 KLF2 CACNA2D2 CRYBG2 PISD NKX3-1 AGPAT2 RPL32 SLC5A2 ANKRD23 KRTAP16-1 CSK SARDH N4BP3 SDK2 TPPP TAGAP PIP5K1B ZNF703 IRF4 FBXO2 MYC INKA1 FBRSL1 DKKL1 ADRB1 ABCG1 MAD1L1 LCN6 MAPK13 COBLL1 CRB2 SIK1 KLHDC4 STRIP1 RNF223 DACT1 CHD4 GDF7 FNDC1 EGFL7 ARAP1 MAP3K6 DOK7 KCNQ1 ZNF92 NDRG2 MCF2L TMEM121 TBC1D22A TNNI2 MTHFR SHMT2 TCF3 RPS11 LARGE2 WDR24 CEMIP2 DGKD XXYLT1 DUSP6 QPCT AMN EHD3 RRAS2 LRRC32 TENM4 TMEM154 ARHGEF16 PLXNA2 CXCR5 MTMR10 NUMBL CPQ

Column: NIHMS1928283-supplement-3.xls-1242_Innate_Arrest_4_--DAP-linked_genes
Caption: cluster-resolved DAPs, cis-linked genes, and GO enrichment from DAP-linked gene predictions are provided in **supplemental information**
Genes (74): FYN RGS1 WEE1 PLK1 EBI3 ZNF608 SH3BP5 S1PR1 MTSS1 CLIC5 E2F8 JAG1 MGLL VWCE MYO16 KSR1 LGMN C21orf91 RBL1 SCARB1 GTSF1L ID2 RAPGEF1 BCL2L11 LDLR IFIT3 SEC61B CD38 ANK2 DUSP4 CTNNB1 CDCA7 RUNX3 RPLP1 CLEC16A ADO SGK1 FEZ1 ARHGAP26 AMZ1 EPB41L4B AMPD3 GALNT2 CHAF1B PROS1 SNX11 LY86 FOSL2 DNMT3A EMID1 GPR137B CHMP6 BMAL2 MCHR1 RAB3C USP12 DCAF12 MMP7 TET2 APOBEC3B UACA GADD45B CD99 LGALSL TFDP1 ATXN7L1 EML2 ZBTB17 ACO2 ZNF750 GRIN1 MEF2C TUBD1 PLEKHA3

Column: NIHMS1928283-supplement-3.xls-1242_Growth_Arrest_7-DAP-linked_genes
Caption: cluster-resolved DAPs, cis-linked genes, and GO enrichment from DAP-linked gene predictions are provided in **supplemental information**
Genes (78): MSN CAPN10 ID2 NACC2 REXO1 H3C8 PTGIS FADS1 RYR1 S1PR1 AK4 IGSF6 EVI5L PCBD2 SEC14L5 ZFAT PROS1 SARAF TFDP1 TYMS UBE2G1 RIC8B CSGALNACT1 DNAAF3 TNFRSF10A IL10 DEDD2 KLK1 TXNDC5 SLC22A31 TERT GIPR LMTK3 TNFRSF17 BOD1L2 NR4A3 SLCO4C1 TMEM198 RNLS SH3RF1 H2BC14 NFE2L3 CCND2 TOM1 PTAFR PTPA H3C12 BBC3 LGSN LRRC8E PDCD1LG2 SPON2 ZPBP2 SLC38A8 LILRA1 OR4F16 QPCTL IFIT1 H4C11 PLAUR CIRBP FNDC3B CCR9 CELF5 GSE1 KCNN3 PCMTD2 DDIT4 KLLN KLHL6 PMF1-BGLAP HIC1 RXRA TP73 PALM PLPP2 IRF1 CCR7

Column: NIHMS1928283-supplement-3.xls-1242_Growth_Arrest_7_--DAP-linked_genes
Caption: cluster-resolved DAPs, cis-linked genes, and GO enrichment from DAP-linked gene predictions are provided in **supplemental information**
Genes (125): TCF4 ADGRB2 LFNG DACT1 TMEM121 CAPN14 TNFRSF18 CNFN BACH1 SYN3 CMIP CNR1 LPP TGFBR1 MTSS1 PTPRJ PTGIR LARGE2 MAD1L1 SPTBN1 SGIP1 ZFP36L1 LRRFIP1 SLA PTGES2 ZNF775 KLF6 ST6GAL1 PKD2L1 GDF7 AVP SMAD3 FXYD2 IFT27 PLXND1 FREY1 FAM53B ZSCAN30 ARHGEF16 TSPOAP1 MAPT CLPTM1L CCR7 F13A1 LIMK1 GPR68 MAML3 BACH2 MCM5 RASD2 XTBD1 PGAM2 IFI16 NUAK2 IRF2BPL ZDHHC14 EHD3 DDIT4L HMOX1 ECE1 PNMA2 SGK1 SOCS3 ZNF621 EPS15L1 ITPKB TAGAP TLE1 CHST15 UCP3 DUSP10 USP3 ADAMDEC1 QTRT2 LONRF3 DUSP6 NIPAL4 CHAF1B TBC1D8 BCL2L11 CETP NKX3-1 TRMT61A CAMKK1 CLEC17A SYT17 LONRF2 SLC45A3 SACS SLC35B1 CXCR4 TLE3 CD82 COBLL1 HCK SMARCE1 SEC14L1 PIK3C2B ARHGEF3 ACO2 WSB1 SDK1 SPTBN5 ATXN7L1 CXCR5 TNS3 RXRA ASGR2 ZFP36L2 AKAP13 FAM76B WHAMM IL6 SLC30A4 ANKRD46 CRYGS ST6GALNAC6 RPLP1 LPCAT1 NDRG2 GRK5 STT3B IQSEC1 MVB12B RAB3C

Column: NIHMS1928283-supplement-3.xls-1242_Hyperprolif_6-DAP-linked_genes
Caption: cluster-resolved DAPs, cis-linked genes, and GO enrichment from DAP-linked gene predictions are provided in **supplemental information**
Genes (845): LMTK3 E2F2 SGMS1 SOBP MED13 IKZF1 GSAP CD28 WDR76 CPEB4 UBC NEURL1 EEA1 TRABD2A CBX8 ALPK2 HMGCS2 TBL1XR1 ZNRF2 MAPK6 GRAP2 VCPKMT PRR5 INSR DAPK2 EVA1A RABGAP1L PPP1R3B B4GALT1 AGO2 SHCBP1 ADGRD1 MXD3 SYNM CFD NCK2 USP6NL KCNN3 TNFRSF10A DUSP6 TP53INP1 KLHL29 NIBAN1 WDR18 TACC1 GPR15 SLC25A46 FAAH GATAD2B FARS2 XCR1 NOL4L PTGIS CEP120 OR4D9 GAB2 SAMD4A AAGAB RRAGD PREP GOLM2 ADH7 CENPW SNX9 EGF GPR4 DMAC1 ADRB2 P2RY14 NFKBIZ PPP1CC ABR TSLIG1 BLTP3A SCUBE2 SAA2-SAA4 GREM1 DUSP22 MNT MRC2 PPP1R37 MEN1 EIF4EBP3 COPS8 FZD3 APOBEC3H GPR160 PWWP2B CHRAC1 TM9SF2 PTAFR EMX2 LRRC20 SSBP4 SMIM14 EPDR1 LIX1 IRF2 VPS26C ADAMTS12 AACS PMAIP1 PMF1-BGLAP CYP26A1 SHH LRRC8E MRAS DENND1C GFI1 CD96 DNER CHST12 NFIC ST6GALNAC3 DMXL2 TMEM121 HRH4 SMAD7 CDC42SE2 OTOS MAG CCR7 PSAP MRPL39 GPR35 GINS1 TOMM7 HS1BP3 BMP3 CD86 MDM4 BUB3 CBLB VLDLR SGIP1 RHEB CELF5 SPATS2L OLIG1 ZFTRAF1 GRK3 S1PR2 MYC TBC1D7 FBXW7 MAP2K1 TRMT9B MUC17 GABPB1 RCAN1 ZNF608 ACSBG2 FGR ITPR2 ARHGAP23 RPLP1 CDK19 ACOT7 POU5F1B ZFP64 SIRPD H3C8 AZIN2 PRMT7 PRKDC PTTG1 NR2C1 COMP TRAF3IP3 MYCBPAP HKDC1 RRM2 PAQR8 CCL3L3 CYP19A1 PRDM1 TNFSF10 MNX1 TXNDC5 TCEA1 ERO1B DPF1 LRRC3 IL10 CASP7 KLHL25 GMCL1 CDYL2 ARRDC3 CTLA4 CUL1 NBPF1 ELN MEF2A SETD6 BOD1L2 ZNF746 KIAA0040 IL2RB PEX5L RBM26 LIFR HSPH1 C16orf78 CEBPD SDCCAG8 P2RY1 FOS CDKN1B INTS7 CHRNA1 BHLHE23 PENK NFKBIA ARPC2 SNX13 GPR63 CKM RGS3 KMT2B IL10RB GPR55 ZSWIM6 FOXK2 FGF9 CHGB PDZK1IP1 EPS8L3 PLXNA1 CXCL11 ZNF763 ENPP6 FTH1 ARFGAP2 TMEM208 XPO7 IFIT1 ALLC CIBAR2 LYRM4 CDCA7 RCOR1 KRT8 FAM161A PREX1 GRPR TJP2 CRADD MKLN1 UBE2E1 ENPEP ALKBH3 SMC1B DNAAF3 LZTR1 ITGAE BLM RAD51B TGFBI PTPA MACC1 PMM1 ERCC6L2 FUT8 TMEM268 FBXL14 TRIP12 PTGDS RNF169 SLC7A11 RLF CRYBG1 FAM111B PUDP SCD5 SLC2A5 KLLN DCAF17 DDIT4 STARD9 SLC6A9 STK17B ELOVL7 BTN3A2 PDE4A MREG ROPN1L RYR1 CYTH1 GPR137B MAN1C1 DENND1A RBCK1 TP73 PDE4B TCF7L2 CELSR3 HNRNPA3 ACTA1 ZNF627 ATP1A4 OXTR ZBTB10 B4GALT5 ZC3H12C HIC1 MFAP5 KIF13A SLC38A2 HIVEP2 PDP1 TMEM127 PHLDA3 GPR146 SMUG1 PLAAT2 SAMD3 MIDEAS ST7 DHRS7B NECTIN2 NPTX2 MRPL36 PRELID3A GIPR CCL25 CASP8AP2 LMO4 LMNB1 SMARCAL1 CALCOCO2 CDIPT MINDY4 MTFP1 EPHB1 PITPNM2 E2F8 TMEM123 NSUN7 ABCA2 HMCN1 ACSL6 WWP2 TP53I11 CCNH CCK ANPEP ZC3H14 ADGRB2 SRSF5 ACOXL CSMD3 ITGA4 OSTN GRIN1 EEF2K CABP1 RRAGC H3C12 IFIT3 TOX2 EIF1 LOXL4 LEO1 KRAS LPP SLC7A14 IRF1 ST6GALNAC4 AGTR2 OTOF S1PR1 SMNDC1 NUB1 CDH1 SLC8A3 NT5C1A KLF3 OXER1 ARHGAP24 ADORA2B MKX NAIF1 CD38 NCOR2 GPR25 LYL1 CCND2 PDGFA GBP3 FAM117B NMUR1 RAD51AP2 KLF2 RFC1 SEMA4A ABI1 UBE2G1 DYNC2I1 PRDM10 TYMS SOAT2 TNFSF14 BTLA AGTR1 ITPK1 RIMS3 LRRK2 DBI RUNX1 HRC FNBP1L EXOC3 STX2 SIPA1L3 PVALEF TAOK3 DEPDC1 FADS2 DDOST MGLL ITGB7 FRMD8 HAND1 PROS1 ZNF485 RADIL DCTD NKRF NT5DC1 ATP8B1 HERPUD1 BORCS6 PTPRN2 LNPEP HERC1 SLC1A5 SRC CEBPA SCARB1 ZPBP2 TMCO5A RIMS2 PCDHGC5 TMEM17 PLEKHF2 UACA EHF CHD7 CACNA1E NEU4 ABTB2 PLPP2 RNLS CIBAR1 DPF3 RAB27A TNP1 IL5 MXI1 TXK GALNT18 MAP2K5 NUCB2 OSR2 SLC46A3 B3GNT2 LGALS3 RPL29 RDM1 MYB TNFRSF8 PCSK1 TREH PDZRN3 UST ZNF652 TASOR CCL22 LCOR TIMP4 CALCOCO1 POLI TMCO2 LDLR MUC12 FBH1 FJX1 TMEM131 LXN SH3RF1 PACS1 SLC45A1 CPD DHRS3 DYRK1A COG6 ILRUN MYO7B BST2 NFE2L3 ABCA7 TNFRSF17 TNFSF11 CTSE POMC HDAC4 MICAL2 TMCC3 MGAT5 B3GNT7 ACSL1 PPARGC1B SLC22A31 VARS1 PRRG4 KLRG1 WNT16 PIK3CB PRDM15 H2BC14 KCNK13 SOX4 RREB1 PCSK6 TOB1 PDCD1 EGFR ZNF695 PDCD1LG2 SPRED2 ATP13A1 STK17A CCDC88C GALNT2 CLEC4D DTHD1 LARP7 BOK IGF2BP3 HNRNPL OLFM2 FOCAD ME3 CPOX SLC7A10 CPEB3 CLIC5 ZNF446 TLNRD1 PTTG2 ACVR1B NID1 NEK2 SCN4A SASH1 LRRC27 PLEKHA7 SIPA1L1 ERCC4 STAT4 MIGA1 CHRM4 SCNN1B LRRC26 CLASP1 ZNF358 SUB1 MANBA CAMTA1 FNIP2 MICALL2 STBD1 TSNARE1 CAB39 MSX1 MICALL1 APLP1 SLCO4C1 CD47 ASAH2 ANKRD28 WBP2NL JAK2 NAF1 SOCS6 EPC1 TNRC6B PROSER2 QPCTL SH3BP5 DYNLRB2 CILP2 ELP3 RTN4R ICA1 KCMF1 HNF1B PLK1 KLHL3 DNMT3A CBL PTCH1 MAP3K5 SCRT1 REL TCHP FMN1 GAS7 KSR1 ANKRD1 PPM1M CCNY SYNCRIP LIPH EFCAB9 APC2 PCMTD2 ACYP2 TET2 EPHB2 GTF3C6 CTBP2 DUSP16 RPL39 MRPS7 BATF3 ODF1 GBP4 WASF2 CDC42BPG AP1G1 GTSF1L MEF2C CRYBB1 CCR9 TARDBP SCYL1 BBC3 ANKMY1 ACSM6 ARMC2 CA8 SRR SERPIND1 RC3H1 ARMC9 KLHDC7B PPP2R5C CD27 EMID1 UBE2E3 CH25H TRIM43 RUNX3 KIF13B ENTPD1 TMEM130 SLC1A1 TERT MAGEB2 ISCU TOM1 ANO4 NRARP SARAF LEMD3 SEC14L5 ACTR3 CERS6 CLINT1 PDGFB ICAM5 TRAK1 SSBP3 FAM3D CD300LB IL12B MKNK2 AK4 TRPV2 PEX14 AZIN1 VKORC1L1 RPA3 IKZF2 RPIA PCNX1 TERB2 ARHGAP12 SHISA4 SPON2 DUSP2 EFNA5 SPARC PLCG2 CBFB ANKRD46 MAST4 TOMM20 DCUN1D4 NACC2 JAG1 C5orf15 MGARP HNRNPLL AKT3 PPP1R13L DOCK2 PTMS SLC38A8 ZC3HAV1L GPCPD1 GPR183 GSDMD TANK CXXC1 SMIM3 RFLNB BCL7A GABRR2 DHFR CORO7 C6orf62 AUH CLIP2 KCNRG MEIS3 THBS4 PRR7 PROK2 ADAP1 NXPE4 EQTN COL16A1 ZFAT ST3GAL4 CD2 KLF14 TANC1 MOXD1 RYK AHRR IPCEF1 HTR5A NXPE3 KLHL6 VSTM2L PLEKHO1 PPIF PDHX POLR2E CEBPB SEZ6 SAXO6 TAF1B KLRG2 OR2V2 SMOX RFC3 FCSK TUBG1 KLHDC4 RIN1 SLC5A10 WDR26 MYO1D KAT6B COQ2 TFDP1 USP12 FOXN3 SPN FCRL5 LY86 SORL1 SERPINB6 PNOC RAB35 RNF216 TUBA8 FAR2 PPP2R5E IRF2BP2 RAPH1 DCSTAMP CD164 ACTR2 ZFP36L1 INPP5A PRF1 IRF4 MEF2D PDCD4 BCL2 DENND5A ETV6 MC2R TRIB1 CLUL1 FOXP1 ZNF215 SLC30A6 HERPUD2 NTN1 SULF2 AKAP11 RNF157 TIPE3 PIK3AP1 NLRP3 KRT85 STK39 SLC24A1 UBASH3A SH2B2 CCNL1 KCNQ2 STAU1 GZMB AGAP2 RNF38 CYTH3 ASMTL LAMP3 TNNI3 PALM GUCY2F FASLG WHAMM INPP5F DDHD1 BOD1 PARP15 CHI3L2 SCAMP2 MTDH ID2 CD300A OAZ2 MAP4K1 CDK6 RDX CST7 SLC8A2

Column: NIHMS1928283-supplement-3.xls-1242_Hyperprolif_6_--DAP-linked_genes
Caption: cluster-resolved DAPs, cis-linked genes, and GO enrichment from DAP-linked gene predictions are provided in **supplemental information**
Genes (132): RBM38 SLC25A24 COBLL1 NIPAL4 GRK5 MAML3 SMARCE1 ZNF775 CNR1 RASA3 HCK NNMT LCP2 PLXNA1 KLF2 ZC3H12A TAMALIN BCL7A CD83 VAV3 SLC35B1 DACT1 CCR7 FGFRL1 PLPPR5 ST6GAL1 GDF7 ANKRD44 WHRN TAGAP KLF6 RPLP1 SYT17 SLA LARGE2 NCK2 RMI2 HS3ST3B1 CHST15 DUSP6 PLXND1 QTRT2 FADS3 CLPTM1L CPQ NDRG2 TNFRSF18 HHEX EPS15L1 CMIP MAP3K1 TRMT61A PKDCC WHAMM EMILIN2 LPP HMOX1 NOC4L RXRA MAMLD1 LMLN ADAMDEC1 CD82 FXYD2 CBFA2T3 BACH2 CCDC154 STT3B TBC1D8 ADAM19 ST6GALNAC6 PTGIR CLEC17A LRRC32 HPS3 SDK1 CXCR5 FLNA ARHGEF16 IFT27 LFNG RCAN3 CNFN CYRIA PAX2 RAD23B SELENOO SACS LHPP FOXO1 AVP JAZF1 ADAMTS7 KLF3 F13A1 HES1 BLK DDIT4L SEC14L1 ZFP36L2 ADGRB2 ITPKB XTBD1 CREB3 NUAK2 CAPN14 IL6 PRDM4 MCPH1 IL40 IQSEC1 SMAD3 FIGNL2 SYN3 EHD3 SLC16A4 RPS11 RAB37 CXCR4 ZMYND8 INPP5A ARRDC2 PIK3C2B LONRF2 C1orf159 MICAL3 HTR3A LSG1 TMEM121 CASP10 RCSD1 SPTBN1
